Paper: PMC9200754
Gene lists read by software from the paper's tables and supplementary files (Rummagene). Names were converted to human gene symbols, whatever the organism studied; row order is not kept.

Column: 41598_2022_Article_12851.nxml--Gene_name
Caption: Gene identifiers used as reference to clone human genes were listed in Table **1**  Human gene expression vectorsp105p50RelA/p65RelA/p43NEMO (IKBKG)TPL2STAT1STAT2STAT3JAK1IRF9SOD1CAMKK2FYNFKBP1A
Genes (10): STAT2 SOD1 STAT3 IRF9 CAMKK2 FYN MAP3K8 STAT1 JAK1 FKBP1A
